Source: Rummagene, which extracts columns of genes from supplementary tables. Genes are given as human symbols even where the study used another organism, and not in the table's order.

Genes (5): TTR, MATN4, CBS, UBE2M, COLEC12
Column: fneur-15-1431669.nxml-Table_2-Traits_outcome

Paper: PMC11390399
